Paper: PMC13586308
Source: Rummagene, which extracts columns of genes from supplementary tables. Genes are given as human symbols even where the study used another organism, and not in the table's order.

Column: 41467_2026_77460_MOESM1_ESM.pdf-52-Protein_Name
Genes (15): BRD3, FKBP9, FKBP7, BRD8, FKBP3, BRD1, FKBP8, FKBP2, FKBP5, BRD2, FKBP1A, FKBP4, BRD4, BRD7, FKBP15
